Gene lists read by software from the paper's tables and supplementary files (Rummagene). Names were converted to human gene symbols, whatever the organism studied; row order is not kept.

Genes (10): SNAI2, MYC, MMP2, SNAI1, CCR9, MMP9, BAX, TWIST1, VIM, GAPDH
Column: peerj-10-13844-s003.docx-0-Gene_1
Caption: polymerase reactions were performed in triplicate. The primers involved in RT–qPCR is listed in **Table S3**  Primer sequence of the target genes  Click here for additional data file

Paper: PMC9394511
